Paper: PMC10258459
Gene lists read by software from the paper's tables and supplementary files (Rummagene). Names were converted to human gene symbols, whatever the organism studied; row order is not kept.

Column: molce-46-6-387.pdf-3-Unnamed_0
Genes (6): ATF3, EGR1, FOS, FOSB, RELB, SERPINB2
